Gene lists read by software from the paper's tables and supplementary files (Rummagene). Names were converted to human gene symbols, whatever the organism studied; row order is not kept.

Genes (6): CXCL16, S100A13, ALCAM, BDNF, CXCL13, CD63
Column: cancers-16-02726.nxml-Table_3-Protein

Paper: PMC11311671
